Source: Rummagene, which extracts columns of genes from supplementary tables. Genes are given as human symbols even where the study used another organism, and not in the table's order.

Genes (5): IDO1 TLR6 TLR4 GAPDH TLR3
Column: SCI2019-3121246.nxml--Gene
Caption: to the manufacturer's protocol. The primer sequences used for quantitative RT-PCR are listed in **Table 2**  Primer sequence used in qPCRGAPDHRIDO1TLR3TLR4TLR6NF-κB

Paper: PMC6899265
